Source: Rummagene, which extracts columns of genes from supplementary tables. Genes are given as human symbols even where the study used another organism, and not in the table's order.

Genes (208): A1BG, A2M, ACAN, ACE, ADA2, ADAMDEC1, ADAMTS13, ADAMTSL2, ADAMTSL4, ADGRF5, AFM, AGT, AHSG, ALB, ALCAM, ANGPTL6, ANTXR1, AOC3, APMAP, APOB, APOD, APOH, ARFGEF2, ASPN, ATRN, AZGP1, B3GNT2, BBOX1, BCHE, BPIFB1, BTD, C19orf18, C1QA, C1QC, C1R, C1RL, C1S, C2, C4BPA, C4BPB, C7, CACNA2D1, CCNB3, CD109, CD163, CD44, CD59, CD5L, CD63, CDH5, CDH6, CETP, CFB, CFH, CFHR3, CFHR4, CFI, CFP, CFTR, CHL1, CLU, CNTN1, CNTN4, COMP, CORO7, CP, CPED1, CPN2, CR2, CSF1R, CTNND1, DBH, DKK3, DPEP2, DSG2, ECM1, F12, F13B, F2, F5, F8, FAP, FBLN1, FBLN2, FCGBP, FCN3, FETUB, FGFBP2, FGL2, FLT4, FN1, FRMD4B, FUCA2, GAL, GFM2, GLB1L3, GOLM1, GP5, GPLD1, GRN, HEG1, HLA-C, HP, HPX, HYOU1, ICAM1, ICAM2, ICOSLG, IGF2R, IGFBP3, IL18BP, ITGA5, ITGB1, ITGB2, ITGB3, ITIH4, JCHAIN, KLKB1, KNG1, LAMA2, LAMP2, LCAT, LGALS3BP, LILRB5, LOXL3, LRG1, LRP1, LTBP1, LUM, MARCO, MASP1, MCAM, MDH1, MEGF10, MEGF8, MERTK, METTL25, MFAP4, MFAP5, MMRN1, MMRN2, MRC1, MRC2, MST1, NBL1, NCAM1, NCKAP5L, NECTIN1, NEO1, NOTCH1, NOTCH3, NRP1, NRP2, OLFM1, ORM1, ORM2, PCDHB11, PEAR1, PI16, PIGR, PLTP, PLXDC2, PON1, POSTN, PRCP, PRG2, PROC, PTGDS, PTPRJ, PTPRM, PVR, QPCT, QSOX1, RNASE1, ROBO4, RPRD2, RTF1, SELE, SELENOP, SELL, SELP, SEMA6D, SERPINA1, SERPINA3, SERPINA4, SERPINA6, SERPINA7, SERPINC1, SERPIND1, SERPINF1, SERPING1, SHBG, SIGLEC14, SPARCL1, SVEP1, TF, TFRC, THBS1, TIE1, TIMP1, TLN1, TNC, TNXB, VASN, VCAM1, VTN, VWF, ZC3H13
Column: 43856_2024_677_MOESM7_ESM.xlsx-1-HexNAcFuc_Peptides-Gene_Names

Paper: PMC11614901
